Paper: PMC7582915
Source: Rummagene, which extracts columns of genes from supplementary tables. Genes are given as human symbols even where the study used another organism, and not in the table's order.

Column: 41419_2020_3076_MOESM1_ESM.docx-0-Gene
Caption: Quantitative reverse transcription polymerase chain reaction (qRT-PCR) results revealed that NLRP3, ASC, and CA**S1**  Supplementary
Genes (11): BCAR1, FLT1, GAPDH, IL18, KDR, MMP2, MMP9, NLRP3, TIMP1, TIMP2, VEGFA

Column: 41419_2020_3076_MOESM1_ESM.docx-1-
Caption: Quantitative reverse transcription polymerase chain reaction (qRT-PCR) results revealed that NLRP3, ASC, and CA**S1**  Supplementary
Genes (10): BCAR1, FLT1, IL18, KDR, MMP2, MMP9, NLRP3, TIMP1, TIMP2, VEGFA
